Paper: PMC8079361 (part 3 of 4)
Source: Rummagene, which extracts columns of genes from supplementary tables. Genes are given as human symbols even where the study used another organism, and not in the table's order.

Column: 42003_2021_2024_MOESM9_ESM.xlsx-Supplementary_Data_6-Supplementary_Data_6_Differentially_expressed_genes_DEGs_and_isoforms_DEIs
Caption: illustrates the overlapping between DEIs and DEGs at gene-level. While only 13.3% (353 of 2**6**)  Supplementary Data 6
Genes (2050): GABARAPL1, LOC107985567, ATXN7L2, UNC5B, HSD17B8, MAGEH1, RNF138, SHC2, SVBP, MAP4K4, KCTD5, AGAP3, JMJD4, NR3C2, SNRNP40, ARL17B, MAP3K4, NXT1, LOC389831, EDDM13, AAR2, VEGFB, DEPP1, WHRN, TNFRSF6B, FCGBP, NPPC, POLR2J3, EEF1AKMT1, CNPY4, LIPH, HIPK2, NUP54, MAN2C1, RNGTT, FBXO4, MED6, STOX1, PRXL2C, ORAI3, USP54, SLC35E3, NUDT13, GYS1, BCL2L2, SUN2, RPP40, ZNF625, TFIP11, RAVER2, CSRNP3, PRKCA, CDC50B, AZGP1, IMPA2, DPP4, RSAD2, DRAM2, PRIM1, PUM3, CINP, CLDN5, SCARF2, APOA2, IDH3A, ADD2, ACOT2, ATP2B1, WDR59, BTD, RUFY2, PUS7L, BORCS6, TYW1, SLC39A13, ARMCX2, FBXO6, LDB1, GSR, TYRP1, DNASE2, SKIC8, SNAI1, ZNF468, TIMM44, CSTF1, PVALB, CYP7B1, GIMAP7, F8A1, ZNF580, PROSER2, PFKFB2, TDG, SMARCC1, MCEE, ATPSCKMT, TLCD2, ZCCHC3, PEPD, RAB4B, NUDT21, PPP2R5B, CCDC144A, FBXW4, RNF25, ANKRD27, INSIG2, NEURL4, GALT, NAA25, AQP3, TOP2A, GGCT, TCEAL7, CARD6, ELF4, WWC3, CLASRP, PSKH1, RET, EFR3A, HINFP, TNNT3, SULF1, CELSR3, NUDT9, MUC12, ARPP19, TMEM250, LEO1, FOXO3B, ATP2C1, KBTBD3, LIN7C, BSDC1, SLC18A1, RTL8C, MARK1, SIK3, PCDHB13, PRSS12, UBE2O, INAVA, CHGB, ZNF496, WDR46, HYAL2, CD33, RUFY3, PANK3, DNAJB9, TIPE3, ROBO2, NARF, CCDC120, MYNN, MEF2D, SLC39A1, FMO5, MATCAP1, COA6, SIRT3, KRT15, SH3KBP1, CAMK2G, POLR1B, AKAP11, B9D1, EEF1AKMT4, IRF3, RMI2, COL17A1, MFSD6, ZNF57, YIPF6, PIGQ, AACS, PPP4R3B, NXPE3, ABHD14A, PIK3R2, LDHD, CPEB2, MSRB3, PPP1R3E, RNF141, SNRK, USP11, PUM2, CIPC, LANCL2, ZNF366, TSPYL4, MTRF1L, MED25, CASP8AP2, AKR1B10, PINLYP, RGS19, ARHGAP21, TMEM171, PIM2, WDR18, PACS1, SPTBN1, BORCS8, MBD6, AP4B1, TCEA1, LRRC32, STAM, DUSP6, KLK12, GOLGA8O, ADSS1, HSPA13, ADISSP, PLEKHA4, SLC41A2, IPO9, ZC3HC1, PEX10, PDE8A, FCER2, ZNF414, ZNF410, COL4A5, C1orf56, ANKZF1, POU2F1, MORC4, PTPN23, GRPEL1, IFFO1, MPHOSPH6, TPH1, NPFFR2, ZNF20, CYB561D2, RAD1, PTAR1, C4orf33, USP32, BIRC5, RAB23, CD53, FCHSD1, LMNB2, NEO1, MORN4, CD3G, USP3, MYZAP, CTNS, VPS72, CD96, PARD3B, PRXL2B, ABCB10, BNIP3, BRAP, ZNF616, WARS1, ATAD1, WBP4, MYO1G, RNPEPL1, MRPS10, SNRNP25, APOL2, SAP30BP, MYO5B, PTPRM, AURKB, RIN2, PEX26, TMT1B, MRPS30, KCNMA1, ALKBH5, TMEM107, BACE2, ACADS, SUCLG2, MB, ARFGEF1, TBC1D23, ATF7IP, TCIRG1, PHF21A, EEF1AKMT2, WDR5B, PDLIM5, TRIM28, SLC48A1, CCL24, KCNK15, PGF, CHKB, OSMR, PGAP4, DICER1, NPY1R, STEEP1, LEFTY1, XK, MITD1, TMEM200A, GINS2, GDPD3, PDS5A, RFC4, CHST7, ENAH, GTPBP2, SNX32, INCA1, SSRP1, TCF7L2, BATF2, IL16, MTA3, RAB30, RP9, FTO, FBXO45, SON, LTB, SLC7A8, TMEM268, FAM8A1, RBM45, ATF2, TMC6, UVRAG, USP5, CDK7, LGR6, SLC37A4, TP53I13, SH2D4A, FES, CIBAR1, UGT1A6, RASEF, SDR16C5, PIH1D2, SLC7A6OS, FAN1, HECTD3, ARB2A, MAP3K6, SEC16B, ETAA1, CUL4A, CAMKK2, PNO1, GOLGA2, CLCA1, MAP3K21, RETNLB, MAVS, IL34, ARMC7, ZNF638, AS3MT, HENMT1, THAP4, COMT, RAD54B, DAGLA, POGLUT1, GGA3, GTF2E2, PYY, PAFAH1B1, SIGLEC10, DOK2, LCMT1, BPNT1, ZNF595, DOK1, HSH2D, TDRP, CDKN1C, ZNF445, NCOA5, SHANK2, OGN, HEATR3, FGFR1OP2, NEFL, PTGDS, RREB1, MRPL10, ABCD3, STEAP1, GBGT1, PPIL1, ZZZ3, GRK6, ASCL2, C12orf56, P2RX1, GATAD1, RNF103, MRPL37, EHD1, RNF152, IL6R, TRIB1, ZNF169, NDUFAF4, DMKN, EMP1, TPX2, ZNF454, TIMM8A, PTGER3, L2HGDH, FAM120AOS, PC, PPARA, ADPRM, FH, PXMP4, PIGV, BAZ2B, SLC35E4, ANAPC1, NPNT, FRY, GGA1, KCNS3, ZNF513, CDK1, GP1BA, PEX5, CELF1, MAOA, EGR1, MAGED2, KANSL2, ZNF44, STK10, CRLF3, ELOVL5, PAOX, BEX3, TBK1, SLC2A1, TINCR, DSCC1, SYT11, TGFBI, PPARD, CAPN3, MUC2, NFX1, MIS12, KLHL21, C3orf70, OSBPL10, USHBP1, KAT7, TRAM1L1, MAP4K5, PCGF1, CD79A, PRICKLE3, CRTAP, TXK, ASIC2, ADA2, FBXO32, DYNLT5, SYNGR2, RIGI, SLC27A2, RNPEP, SRA1, MPG, ABHD12, LGR4, LRRC75A, ZNF101, BRPF1, IL7, ETF1, UBE2Q2, PEX7, FSD2, ZNF26, PGS1, FITM1, WIPF2, PIAS3, MOSPD1, RSBN1, CD27, GCLM, HOXD13, FOXA3, SYNJ2, PLD1, C8orf33, PHF12, ANAPC2, HAAO, RGPD2, CENPO, CFAP65, ZDHHC8, FAT4, TRIM3, ZNF79, FGFR4, CRISPLD2, CD37, PRLR, FCGR2B, SRF, SEL1L, ZBED8L, ITM2A, TAMM41, MLPH, CCDC85B, ZBED8, FSAF1, MYO10, FUT8, BBOF1, WFDC2, CAV2, NRSN2, SLC25A13, KMT5A, MRS2, CLUH, ITGA3, IPO5, MYOM1, PIGH, ZFYVE1, CIAO3, RCC2, HSD17B7, ZNF528, CRYBB3, FUT2, PPP1R27, H2BC9, PRXL2A, SLC25A46, SMIM35, RPL10L, ZNF107, IMMP1L, SLC39A8, NEIL1, SERPINI1, NDST1, IL4R, NCKAP1, CBX7, CSRP2, SOX12, HAUS4, MTHFD2, FOXF1, RALGDS, NBR1, RCN3, MFSD11, RSAD1, CHD9, AP3D1, TPCN1, PAX5, NSFL1C, SYS1, TUSC1, PNPLA8, SLCO4A1, SLC71A2, TFAP4, GJC2, CRAT, AMN, TRIM65, SPECC1L, PRPF40A, STARD10, ACSS1, TFPI, TPSB2, TACO1, MFAP1, ADAT1, ZNF830, TRAPPC5, TCEAL2, MIA2, CCL19, SERPINB9, CHODL, NLRX1, HMCES, PRMT3, SOX4, PLVAP, CDCA7L, REST, MAP3K5, BIVM, MTMR4, PATL2, MTURN, CHRNB1, ZC3H7A, GEMIN2, G6PD, FASTKD2, GJC3, GRB7, KIF2C, XRCC1, RASSF1, ACSM3, MYD88, C6orf132, SPOUT1, RYK, ING1, SLC7A14, GM2A, CDHR1, WDR77, MTHFD1L, MPZL3, PTOV1, NBPF14, BMP8B, TIMM10B, ZGPAT, DDAH1, CHAF1A, TFCP2, CCL13, NECAP2, SCX, KANSL3, UBXN11, LIME1, TTLL6, IRF6, ASH1L, ORC1, RCBTB1, CASKIN2, SI, PARD6A, BRIP1, ACAD9, DKK4, SLC66A2, CIAPIN1, GK, MCCC1, GTF2IRD2, C11orf71, STK16, C1QL1, ZBTB6, GCC2, ATXN1, DUOXA2, GRINA, SLC25A36, VAMP5, CARD10, ZNF75D, SMG1, CCN3, ZDHHC3, SLC33A1, DGKE, RPUSD1, BRMS1, ZNF217, SPINK2, SIRT6, TENT5C, RABEP2, LRFN4, PKHD1L1, CFD, EVI5L, PF4, TBC1D22A, TADA3, VPS33B, AQP12A, ITPKA, RASA2, TRPM7, CCDC186, SLC27A6, SLC29A1, TOR2A, BTBD2, PLCD4, VAV3, SETBP1, CCDC91, ITGA1, JADE3, CYP51A1, SNUPN, ILK, C3orf62, MMUT, DHFR, TCFL5, ILKAP, SOX15, ATG4B, CXCL1, FANCD2OS, FARSB, SEC14L1, CA9, RPP38, CSMD1, PAGR1, GDPD1, CS, LCA5L, UBE2F, SMIM3, LPIN3, OSCAR, IDNK, EBF4, TMEM237, LRP5, SURF4, FANCE, ZNF567, GMFG, MAP2K7, SMIM11, HIF1AN, CHPF, PPM1B, ABRAXAS1, POLR2D, EIF4A1, PLEKHO2, PEDS1, TMCC3, ZDHHC9, POLR3E, MMP25, GGT1, HARS1, UBE2E3, CUTC, ZNF574, UGT2B17, ZBED1, CNOT8, CASP4, UBE2H, SECTM1, ZNF527, ADGRL3, SMIM8, UBE2M, METTL25, ACSF2, FBXL3, SNURF, CIITA, NFASC, CYB5R1, ADH1C, CMTM3, PDE6D, PTPRCAP, C21orf58, CLSTN2, MBTPS2, SASH3, PPP1R9B, IGFBP2, LDAF1, EIF2B1, ALG9, SOX9, LIN7A, KPNA7, SRRT, MPND, PCSK7, CARD16, YPEL3, CCDC43, CWF19L1, FAM174B, INPP5E, ZFP62, RABL2B, SAMD13, USF1, KLC1, VPS9D1, CYBC1, ALOX15, BOC, MOB3B, RAB8A, PIDD1, CLDN12, CR2, MED14, HOXD1, GALNT5, RNF111, PPCDC, NCBP1, METTL21A, GPALPP1, CUEDC2, SCAF8, HAS2, TMEM131L, OBI1, ARHGEF2, SDHAF4, PTN, ZNF626, PRPF19, ARHGEF40, FAM185A, STIM2, GOLGA8J, ENTPD4, TFB2M, ARHGEF16, FOXRED1, TPTEP2-CSNK1E, HOXB4, LOC102723728, KDM1A, SCML1, PTDSS1, PNPLA6, PPP2R3B, TRAPPC2L, PPM1G, VPS13C, RNF40, RAB17, PLEKHG5, UTP4, C15orf40, EXD3, TRIM74, FZD8, UCHL5, EFNA3, HAUS1, EEIG1, SPG7, DCP2, NR2F6, DPAGT1, ADAMTSL1, SQLE, YBEY, SELPLG, VSIR, DNAJC25-GNG10, CNDP2, BTNL3, TJAP1, ITFG2, TRANK1, SFSWAP, TMEM163, UBR4, ARAP3, GTF2H5, PAQR5, RUSC1, FTSJ1, JUND, FRK, PGM2, ITLN1, TBL3, NIPSNAP3A, VILL, CMTM4, ATXN7L3, TRMT61A, MYL6B, TERF2IP, LYRM1, DYNC2H1, SAE1, DIPK1A, FPR1, NR1H3, SREK1IP1, TP53INP1, CENPN, KCNIP4, MAMDC4, SMURF2, VPS37C, SEMA6A, GLI4, ARRDC2, IL4I1, ADAMTS10, ZNF652, FA2H, BCO1, NVL, YARS2, ANKRD52, LRRC34, GPT, AP1M1, STIP1, UMAD1, JMJD7, ST3GAL4, CISD1, WDR90, TP53INP2, CEBPZ, IER5L, SMG5, CCDC80, TMX1, LONP1, CEP19, GPATCH2, NEK7, ARHGAP31, FOXA1, SLC25A45, CLEC18C, KIF25, GGPS1, ST6GALNAC1, APC, ARSA, HIPK1, TAOK2, PDE6A, FLOT2, ROBO1, TBCB, PPIP5K1, FGF18, DPP8, NUDT8, PDPK1, ASCC3, NT5E, DEF8, VIL1, LSM14A, FRMD5, BANK1, THAP12, EPHA2, ZNF793, GLE1, PRR3, ZNF668, ZDHHC21, IL20RB, CTTNBP2, FAM117B, USPL1, TP53I3, MAPK1IP1L, INTS3, PLAAT4, DNAJC9, AR, TMEM14A, SEMA6D, OMA1, ZNF770, COPA, UBN2, PTPRO, GATM, PACS2, CST7, LIMA1, SLC28A2, ABCC4, SAXO6, DNAJC21, ZFYVE28, ARID4B, PHF19, MED27, CIMAP3, TLE2, CDK11B, BCL2L14, MXD3, PTTG1, CDKN3, TTC39B, CLIP2, PRKAG1, DZIP3, PTGR2, SS18L2, MAPRE1, TRIM45, B4GALT4, ACLY, CSK, GLIS2, UBE2G1, SLC35D2, FGL2, TMEM204, ZNF296, PGM1, PRKAB2, NOAZFP, ZNF585B, EVI2B, PBK, NR1D2, GIMAP1, LEMD1, LRRC42, SDHAF3, CPQ, CSNK1D, C6orf120, RCSD1, MUC5B, TMEM81, VPS16, GMIP, PQBP1, GZMB, MSN, WNK1, LMTK2, SMARCD2, TOP1, NOMO3, PEMT, RMI1, SCNN1B, EFEMP1, AGTRAP, NUDT3, CARS2, ZFP82, LRIG2, CZIB, CCM2, CETN2, SUPT6H, ARHGAP27, TMEM167A, NAB1, FAM24B, ITCH, CRY2, LGALS9, OIT3, JAG1, RWDD2B, TRIM15, ZYG11B, ZNF585A, NPIPA5, PIGX, HOXA4, STMN1, PARP8, DRG2, EPB41L3, ABCA5, ARL2BP, TRDMT1, NR1H4, CMKLR1, C2orf72, PRADC1, MPEG1, CPSF1, CIT, BIVM-ERCC5, PSMD2, MESP1, SENP7, ARL6, TXNDC12, DDX28, CSTF2, TGFB1I1, GALNS, GPX7, CCZ1B, KCTD20, NR1H2, CHFR, OTOP2, CHTF8, RMC1, ZBTB7C, FOXK2, DEFA5, HHEX, ANKRD40, ICMT, DNAJC28, PHRF1, CDH5, ATF3, ZNF184, GPAT4, ANXA2R, KMT5C, ELMO2, SESTD1, CCDC178, PWWP2B, EXPH5, HIKESHI, PIGBOS1, MYO18A, VPS13A, SPDL1, SLC4A4, PRPF6, RIOX1, TMEM267, FCHO1, SGK3, ZNF264, HBEGF, ATP1A1, ALDH9A1, ZNF746, GLCCI1, MBOAT4, KRT6A, HAUS2, SPRYD7, ANKRD55, TCERG1, ANTXR2, RBP5, CDK11A, PITX1, MED28, MARVELD3, SNTG2, VPS13D, ALB, VDAC2, KLK3, SYT13, CCDC14, SRSF11, RPS6KL1, SLC6A19, NFIX, STAG3, LEPROT, EIF2AK3, KLHL36, PUS10, PDK4, RPSA2, MAIP1, UBA2, POGLUT3, FYRD1, ILDR1, B9D2, TBC1D24, TRIM23, GIPC2, ZNF408, RNF113A, EMCN, ACTR1B, RGCC, MAF, ZDHHC19, RHBG, CXCL11, HLA-DPB1, GTF2A1, VBP1, ENTPD8, SOWAHA, LOC728743, RBBP6, KIAA1958, MREG, ARID5A, RAB27A, RBM17, CENPM, ANKRD22, ME3, SFMBT2, ABITRAM, TMEM115, CDCA5, ADAMTSL2, TWF2, LIPT2, CLDN10, RBM4B, VAV1, F2RL1, H1-2, LRRC14, MORN2, PIR, AGPAT4, RAB33A, DPYSL3, RNF170, SLCO1C1, SPSB3, JMY, AMN1, AMIGO2, CYP27A1, HAPLN1, DENND4A, DAPK2, BNIP2, ATXN1L, STAT1, IFNAR2, USP47, SAV1, SEC31A, ZFP69B, KPNB1, DALRD3, MOB2, ELP6, MAGIX, MPZL2, HCCS, PEX6, DVL3, RBP4, C6orf136, SCARB2, CNPPD1, HAUS3, PGBD2, RABIF, TNKS2, SYNPO, HLA-G, NFKB1, CHST6, TGFB1, C9orf78, POSTN, SDK2, SPHK2, COX7A1, SFXN2, PRPSAP1, MARF1, CCDC47, GAL3ST2, EML6, IREB2, DYNC2LI1, TMEM236, MISP3, CHLSN, B3GNT3, TIMM9, B3GAT3, STBD1, C10orf143, SNAPC1, GGTA1, DLG1, TYMS, CD302, TRUB2, FGD4, RRM2, CDIN1, ZCRB1, DTYMK, MGAT1, GUCY2C, DAPK1, CYTH2, FOSL1, MGAT2, DLAT, IER2, SLC35A4, ZNF251, CYB5R4, RCAN3, GIT1, ITGB3BP, WNT2, FASTKD1, PRRC1, DDX3Y, MUSTN1, TLK1, CIZ1, C1orf115, DFFA, DEUP1, SIDT2, BAG5, DNAJC25, DDB1, CPEB3, DUSP26, PSME4, FLYWCH2, PMVK, RPP25, SFT2D3, MDP1, PTPRH, SIL1, PRDM11, PEX19, ZNF581, MELTF, SLC71A1, ATP13A1, BCL7C, MXD4, ARHGEF37, GLIS3, LARP4, ACYP2, LOC102724023, UTS2, ZNF557, GPR183, AK4, NLRP2, DPH5, EDRF1, POMZP3, GTF3A, ZMIZ1, LAT2, CORO1A, LONRF1, BRCC3, MMEL1, SIDT1, CMTM6, GPLD1, EML5, IL1R2, HMG20B, TCTN3, SIAH2, LAMA5, LRRFIP2, DMBT1, SP110, EEF1B2, PALD1, HOXD11, DOCK9, AP4M1, NPIPA3, PIGR, TMIGD2, EGLN3, RALA, CCNO, PDE6B, LANCL1, CPSF3, METTL2B, RILPL2, NFKBIB, RAB3D, RRP12, KEAP1, PITPNM2, FOXJ1, SPN, CR1L, CYP3A5, TOX3, EPRS1, CA12, MECOM, ELP3, BOD1, IFRD1, MAGED1, FFAR4, INTS5, STK17B, MAD2L1BP, CHMP7, TESC, AGFG2, AP2A2, CSNK2A1, ACAA1, RAD50, ANGEL1, DHX32, HTD2, RBBP8, AKAP8, CCNB1, ZSCAN9, SNX8, IFIT3, IFIT1, MRTO4, PHF20L1, BCAS2, GPR108, SERPINB8, ICAM4, MEX3C, MYO1E, RHBDD1, CLN6, PLEK2, NKAP, B3GALT5, SYN2, NAT9, GBP1, KCNK5, ATOSA, CLIC3, SUCO, NDUFAF6, MED29, CASR, RNF13, CSTA, RGS1, TMOD3, PXK, KLHL42, ARCN1, SPINT2, ARHGAP17, P2RY1, TMEM40, GOLGA8B, SMARCD1, MDFIC, CTSZ, ATOH1, SPRED1, CXCR4, UBXN7, UNC119, TSR1, ADAM28, C12orf43, TMEM8B, POLR1F, PPFIA3, PLS3, H2AC25, KIF23, TZMP1, ESRP1, TUBGCP5, PITHD1, AFMID, G6PC3, CA2, BAAT, SMN1, CMC4, PLRG1, HK1, MRFAP1L1, COL18A1, CCNT2, CFAP20, FLI1, PRTFDC1, ZNF439, ABI3, ZGLP1, CNIH3, CALCOCO1, B3GNT2, TOB2, TUBA1A, PI16, SPATA21, PCNX1, NCAPG2, YAF2, ZDHHC11B, STMN3, CCDC142, OLFM2, ISOC1, UCHL1, ATM, ARHGAP8, INF2, PLK1, EXO5, PUM1, ADIPOR2, BCL2L15, FGF12, DHX16, CCPG1, ACD, SAR1B, BKGD, COL24A1, ERC1, PLPPR2, MMP14, OPN3, KIF12, EPHB3, SERAC1, PIP4P1, MEGF6, GTPBP10, COPG1, ZSWIM3, CNPY3-GNMT, RLIG1, GOLM2, DOCK8, NHLRC1, LTV1, FLAD1, VPREB3, MIDEAS, TENT2, HMGCLL1, ZPR1, THSD4, SVIL, ZNF444, ARMC1, NLN, OGA, PPIG, BMP5, ASNS, TMEM161A, SNRNP200, KLHL7, KCTD10, ICAM1, ANO10, NAT2, TTLL5, MICALL2, UBE4B, SOS2, CASP3, CHRAC1, ARMC10, LPCAT1, INTS11, SARS2, BCL9, PSORS1C1, CASTOR1, STX6, PHKB, DNAH9, SLC25A34, CAVIN3, HS1BP3, PPP1R12B, KIAA1143, ZNF91, LHFPL2, MXD1, LSG1, CCSER2, SDC2, THBS3, CD55, TEFM, MFRP, DAND5, COQ8A, PLAA, EMC9, TFEC, TLK2, RPP30, JRK, NXPE1, LRCH4, FCGR1A, ZNF219, PAFAH1B3, GSTZ1, ATF7, MS4A7, NR2F1, ZSCAN22, DNALI1, ARFIP2, TLNRD1, C1orf198, GNPTAB, ADAT2, MAN1B1, ZNF263, EGLN2, CDYL, ABHD11, BBIP1, LMTK3, SERPINB5, KLF10, ZC3H12A, MYCBP, TCHP, RBMXL1, MMP2, SDR39U1, ZNF512, ALK, AP3S2, SORD, SUPT7L, ASNSD1, UBXN2B, FAM20C, PXMP2, RAB32, CENPA, TMEM253, RMP64, KCNA6, MTRES1, FN3KRP, FAM110C, RNF227, RSPRY1, VMA12, PPP1R11, OLFM4, CYB561A3, TSHZ3, ZNF37A, ELMO3, CLDND1, HOXA13, AIM2, FBXO34, C2CD5, PSMD14, PDP2, RNF208, GALNT1, IFT172, S100A8, PER1, POU2AF1, RNF125, SCAMP4, EBI3, CUL5, MFAP4, SP2, C20orf204, BASP1, ERICH1, ZCCHC18, MSANTD2, LYSET, SHPRH, MRPL28, MAPKAPK2, GOLGA1, EDN2, MRPS17, SRP68, LGMN, FLVCR2, MPPED2, IFI16, CTSV, LOC102724594, NEXN, ATXN7L3B, MRPS18B, GRIPAP1, ANKRD36B, GFER, RUVBL2, ZKSCAN8, ERVK3-1, RPGRIP1L, TMF1, PNPO, CD177, SCG5, CPB1, PODXL2, IQGAP2, IPO8, CD8B, NCAPH2, SPATA7, GBA2, GNA14, PPME1, DUSP11, CXCL16, EPS8L1, HMCN1, ITPRIP, GLG1, RC3H2, CTU1, SS18L1, EPN1, TMEM64, MFSD6L, CUL7, SIAE, PLCB4, POLE3, TRAF2, ZNF74, DCTN1, XRN1, RNF44, GALNT14, CXCR5, PINX1, TUBE1, FABP3, PFN2, TRAPPC12, ARMCX5, SPPL3, CACNA2D1, DROSHA, NDN, PRPF40B, IFTAP, PARP1, LONP2, PUDP, POLR3A, RAB37, NOMO1, APOBEC3F, ABCA8, ZNF326, SYMPK, KLHDC1, SLC15A3, MOCS2, GGT6, RAB38, SMYD2, MEPCE, UFL1, GLT8D2, MYOZ2, SH3BP1, HLF, UGT2B7, GEMIN8, HPS6, PTPRF, RBM24, B3GNT6, FAM120B, EID2, UHRF1, MUL1, ITPR3, SLC75A1, STOM, MLLT3, TRIM34, IGF2, TOP6BL, ETFDH, HEATR5B, SMG7, ZNF547, GPATCH11, DDX56, LOC110384692, SLC16A7, CYREN, MTR, PARP10, HSF1, ATP2B4, GYG1, TEX261, MFSD2A, AREL1, YWHAH, CLCN3, C1R, HR, ATG4A, ASB3, DNHD1, CYP2D6, CYP2S1, COL4A2, METTL1, EXOSC4, PIP5K1C, EFCAB11, MRPL40, TXNDC5, ZCCHC17, NUDT4B, SFI1, RCC1, CAND1, CCL23, TOP2B, DCAF15, VPS33A, CCDC9, ESM1, SMARCC2, ZCCHC7, MRPL46, AK6, RBM23, ZNF121, ZNF511, USO1, TMEM191C, FXR1, C1GALT1, TAF6, HIP1R, CRYM, PSMG3, ARHGAP4, SPRY4, FBXL6, EIF2S2, TFPI2, SHOX, MAFF, FANCL, YRDC, CFAP418, VMAC, IGF1R, MAGEF1, CD3E, FADS3, MYO7B, GSE1, GEMIN4, LILRA5, SLC25A40, SWI5, KRR1, SWSAP1, DPT, TMEM11, ERICH2, AGO3, TIPIN, TUBB6, MCRIP1, CHMP4C, TARS3, MTPN, PYCR1, RHPN1, GMFB, JMJD6, LEMD3, ADORA2B, FASTK, NPL, PCLAF, ZNF836, DSC2, PLOD2, CPLX1, GSTM2, MYADM, TMEM175, RHPN2, IL7R, LYVE1, RTF1, APCDD1, RBM12, ECM2, GTF3C3, SLC6A8, TTLL3, ANKS1B, MAFB, BEST2, FXYD1, EIF2D, C8orf76, C1orf35, NIBAN3, INPP5A, SACK1D, SCNN1G, ZNF599, UTP3, CHD5, MMP17, CXorf65, PRR7, TEAD3, ARHGAP12, GNLY, BNIP3L, CXCL12, RBBP5, USP24, GRID1, UBE3D, MTHFR, NOL3, ZUP1, WDR47, PLAAT1, TMEM265, CCDC107, NXPE4, ZNF593, ZEB2, PSAT1, NTAN1, WDR36, SLC35G1, PCYOX1L, NCOA1, RHBDF1, ACP5, TUBB2A, PECAM1, NAT10, ZNF700, DTX3L, KLHDC9, FZD5, PNPLA4, KLK6, RAD51AP1, LBR, DMAC2, ZNF362, DNTTIP2, FREM1, RBM27, BAMBI, DDA1, MT1A, GOT1, LMOD1, GLI1, ZFPL1, RIMS3, PPIP5K2, CCL21, BRWD3, NUB1, TMEM185A, PHC1, YJU2, NBPF19, UTP14C, PLIN3, PIK3R3, TRMT9B, TCN2, EFNA5, TRAPPC8, ZNF134, COA1, TYW2, CERKL, RNASEH2A, FMNL3, CFTR, ANKHD1-EIF4EBP3, CD3D, NME4, TMEM91, PLLP, FHIP1B, CEMIP2, NDFIP1, PAK1, NOP56, TUT7, TSTD2, RAB35, LHFPL6, TOMM34, SMC4

Column: 42003_2021_2024_MOESM9_ESM.xlsx-Supplementary_Data_6-Unnamed_4
Caption: illustrates the overlapping between DEIs and DEGs at gene-level. While only 13.3% (353 of 2**6**)  Supplementary Data 6
Genes (330): IFT52, KDF1, TLDC2, ATIC, NABP1, RENBP, EFCAB5, H2AZ1, GFM1, THBS4, MNT, ERCC8, RPL8, PDXDC1, SIKE1, DDOST, LEPROTL1, GDPD5, TMEM39A, ZNF440, TOLLIP, MKNK2, CNEP1R1, WRAP73, UBE2D4, DKK3, FAM120A, FAHD2B, SPAG1, RMDN2, MIA3, HCAR1, DOCK1, LARP1B, DNMBP, BEX4, CLYBL, ITGB4, SKA2, NDUFS5, KRAS, ZNF627, APTX, TESMIN, RSF1, DNAJA3, SNCA, SINHCAF, CCDC93, RHBDL1, CNOT2, NRG4, CDCA8, BARX2, STAMBP, MZT1, DPH2, ZNF282, TBC1D31, ZMYM2, FEN1, AQP7, IL6ST, TPBG, C2, PLCXD1, AATF, DVL1, TEDC1, PLCE1, RPL7, BAHCC1, HELLS, R3HCC1L, WARS2, SPARCL1, KAZALD1, SACK1H, YIPF1, CDC6, LDHA, PARP2, TGDS, USP9Y, CLK2, TAPBPL, ELP2, B4GALT7, PITRM1, SCFD2, RPS5, WASHC2A, ABCC6, ATP11B, ANAPC4, METTL18, SCAF1, GTF2H2, NTHL1, MAP3K12, KDM5A, KLK10, GPC3, COQ7, FUOM, UTP25, SLC10A3, MARVELD2, EIF1AD, EMX1, GLIPR1, NUP62CL, CWC27, KHNYN, FTL, SLC5A1, MFAP5, BMAL2, PPM1A, SLC35A2, SKA3, NUF2, JMJD8, PDZD7, SLC18B1, KIFC2, SUMF1, CYBB, NAF1, COQ3, STT3B, SIRT5, TMEM184A, PTPRA, SERPINF1, LDLRAP1, TSSC4, CCDC137, RBAK, CD79B, TK2, SLC35C1, ZNF740, FRMD3, NSF, SPATA13, HK2, ADNP2, ANKRD16, METTL4, OCLN, MCMBP, VANGL1, ELL2, FAM177A1, PKMYT1, GBP3, SUCNR1, PPP1R18, POLR3C, TES, ALS2, YTHDF2, PHETA2, MICOS13, ZNF451, RABEP1, VIPAS39, KMT2E, ZBTB48, RRAGC, KALRN, GPHRB, SPATC1L, DDX49, CASP10, ECI2, TCAIM, PSD4, MFGE8, ZNF335, F12, PACRGL, PRCP, CENPP, BST1, PLSCR4, GPATCH4, GTPBP6, GRAMD1A, FAAP24, SLC25A35, KDM4C, MTMR10, SMAD6, CRTC3, PARVB, WHAMM, NKD1, UIMC1, FPGS, MELK, PLAT, INMT, USP30, U2AF1L4, NMRK1, TP53I11, COPS7B, SLC7A1, KAZN, CORO1C, CCZ1, TPD52L1, MND1, RASSF8, GXYLT2, CUL2, RSPH3, NUDT1, AEBP2, USP8, ATP6V1F, DST, HPS1, LRRC19, TAOK1, SMPD2, ARAP1, CCDC146, FBXO7, RAPGEF1, MIPOL1, FOXC1, FAM107B, ABI2, DUSP1, RNF2, SLC5A6, YARS1, ZNF766, MAST2, FIG4, ODF2, ODF2L, LAMB2, TUBA1B, DDX11, HDIP1, ADCY7, RFX7, SLC25A10, ZNF138, SPAG9, CDC45, PIK3C2A, ASPG, SEMA4G, PAIP2B, GORASP1, SLC9A4, ORC3, ZSCAN16, CAB39L, RMDN3, MRPS33, GOLIM4, LIPC, CYRIA, IPMK, TMEM129, RFC1, SSH3, VMO1, CCDC25, AKR1B1, RFXANK, PTHLH, VIPR1, C6orf89, EIF2AK2, NPAS3, NPRL2, TMEM69, GIGYF2, WASHC5, MEMO1, TTC8, THAP6, BRPF3, CC2D1A, DSTYK, AAMDC, SLC38A3, RAC1, NUP43, AKAP13, RASSF3, BCL2L1, MLST8, KYAT3, FCN3, FBXO25, HMGXB3, RBM19, MANEAL, NEDD9, DGKA, WDR73, NME6, PSMA7, PPP1CA, MICOS10, DXO, CYB5R2, CCR7, SLC41A3, MINDY2, SLC25A33, TMEM116, MRRF, NDC1, NPRL3, BMP1, TEX30, DMAP1, MTIF2, EEF1G, ITPR2, LZIC
